Paper: PMC7643931
Gene lists read by software from the paper's tables and supplementary files (Rummagene). Names were converted to human gene symbols, whatever the organism studied; row order is not kept.

Column: NIHMS1537933-supplement-2.xlsx-Supp_Table_3-Target
Caption: the boundary, but not in the anterior or posterior regions (Extended Data Fig. 4c, **Supplementary Table1**)
Genes (14): CCKAR, CD34, CDX2, GATA4, HHEX, HNF1B, NKX6-1, NKX6-3, PDX1, PECAM1, PROX1, REEP6, SOX17, SOX2

Column: NIHMS1537933-supplement-2.xlsx-Supp_Table_4-Gene
Caption: the boundary, but not in the anterior or posterior regions (Extended Data Fig. 4c, **Supplementary Table1**)
Genes (22): AFP, ALB, ALDH1A2, APOA2, CAPN6, CDX2, CEL, CFTR, CPA1, CYP26A1, CYP3A7, GCG, HES1, HHEX, HNF4A, INS, NKX2-2, PDX1, RARA, RARB, RARG, SOX2
